Paper: PMC6546954
Source: Rummagene, which extracts columns of genes from supplementary tables. Genes are given as human symbols even where the study used another organism, and not in the table's order.

Column: main.nxml--Type_of_extract
Caption: activity of ten column fractions of acetone extract against C. lunata are presented in **Table 4**  Antifungal activity of column fractions (1–10 numbers) of acetone extract of Lawsonia inermis leaf against Curvularia lunataF1F2F3F4F5F6F7F8F9F10Control (Water)
Genes (8): ATP5PF F10 F2 F3 F5 F7 F8 F9
